Paper: PMC7567804
Gene lists read by software from the paper's tables and supplementary files (Rummagene). Names were converted to human gene symbols, whatever the organism studied; row order is not kept.

Column: 41467_2020_18988_MOESM7_ESM.xlsx-Supplementary_Data_4-Supplementary_Data_4_Significantly_mutated_genes
Caption: genes: BRAF (20 tumors), NRAS (16), NF1 (10), TYRP1 (7), PTEN (6) and NOTCH2 (**4**)  Supplementary Data 4
Genes (6): NRAS, NOTCH2, PTEN, TYRP1, NF1, BRAF

Column: 41467_2020_18988_MOESM8_ESM.xlsx-Supplementary_Data_5-Unnamed_50
Caption: in-frame gene fusions with predicted correct orientation of genes and phased exons (Supplementary Data **5**)  Supplementary Data 5
Genes (632): PAAF1, MLIP, NF1, SDK1, RPH3A, TNFRSF10B, ZNF836, RAB6A, KHDRBS2, CDC40, FMNL3, GALNT6, VPS13B, TRAPPC3L, ROBO2, ZNF841, NAP1L1, IKZF4, DSCAM, PLEKHB1, GMFG, GPATCH3, CCDC60, ODAD2, TENT5A, BASP1, TRIP13, USP35, PGBD5, DDX6, EXPH5, L3MBTL3, BICDL1, LAT2, SMCO4, FAM20A, SLC45A2, ENPP3, TMEM233, RBPJ, ZNF726, MTRF1L, FOCAD, DYRK2, PUM2, WDR70, DLG2, CNGB1, SAMD4A, ANKRD54, NFRKB, NXPH1, PTN, SVOPL, ZFPM1, NFAT5, ZC3H15, ZSCAN31, FAT3, SYNPR, ELFN1, MICAL3, TSPAN11, SH3PXD2B, UPP2, ADA2, SUGCT, ANO3, MRPL48, MRM2, ABCA3, COASY, SMARCD1, AHR, CDK5RAP2, DMKN, PICK1, SLC7A10, PTPRT, PHTF2, CRYAB, RRAGD, BRD8, TSPAN19, CERK, CPNE8, SNX2, POFUT3, SCRG1, RNGTT, YAP1, CNOT2, IGHMBP2, IRX2, MIP, MAML2, CPAP, POU6F2, IRX1, ADGRL2, MYT1L, KCTD16, RNF11, TASP1, REEP5, POLD3, SERTAD1, NHEJ1, TMEM192, DHX40, HTR3A, CLTCL1, KAT6B, NFAM1, TMEM170B, CATSPERE, LRIG3, ZAN, ETNK1, MOB3A, DNAH5, CMIP, IGF2BP2, SLCO2B1, DNAH14, RPTOR, TIMELESS, ADGRB3, RASGEF1C, ENOX1, MRPL47, GTF2IRD1, APPBP2, SKAP1, GPT, CCDC178, DRC11, RAB17, TMEM178B, COL14A1, R3HDM2, RPAP3, MYRFL, SP7, ATP6V0A1, MMP20, ACLY, CARD11, CABIN1, RASSF8, FAM117B, REV3L, NKD2, FKBP6, WWOX, RBPMS, TNRC6B, FERMT3, ROS1, ADAM12, AGAP1, SUN1, UST, DGKI, CCND3, CAMK4, TENT5C, MRTFA, C12orf75, SDHA, KCNE3, ANO1, KIF19, CAPZB, SCN8A, PIEZO1, LHFPL7, PCDH15, TPPP, RAD51B, NARS2, CUL4A, TRIO, PDE11A, CPSF4L, PIK3C3, ZSCAN12, CNTNAP2, SSRP1, ARAP1, GHR, CACNB2, FHOD3, IFFO2, TMEM117, TAFA2, CARMIL2, TTC7B, GRIP1, RDH13, ZNF569, PPHLN1, EPGN, XRRA1, ZNF43, MREG, ARHGAP42, DPP4, STOML3, BPTF, ASB13, LMX1B, ZNF461, SDC2, CFH, RAB30, CDC14B, CEP126, SLC6A18, NLRP11, KANK1, FUT9, IFT74, XNDC1N, PHF3, LRP1B, PDZRN4, PGLYRP4, DGKZ, USP32, VPS8, STK10, BTBD9, RCAN2, IGF2BP3, AGBL4, TSKU, PTPRD, PPARD, ARIH2, LDHC, CAP2, ST7, CAMK2A, CFTR, TBXAS1, TFAP2A, CAPN5, GOLGA8A, ADAMTS16, CDH10, ITPR2, ALPL, TERT, CS, CACYBP, CPVL, CNTN5, NR1H4, HDAC2, ADCY2, TCIRG1, SPATS2, DPY19L2, RSU1, SYCP2L, WNT11, GOLPH3, EYS, FYB1, SPOCD1, TBC1D22B, GNB1L, TMBIM4, TMEM132D, DNAI7, CACNA2D1, ZNF780A, PRAME, UQCRC2, PRKG1, AGPS, JPH2, EXOC4, BCAS3, PARP1, FRS2, PTK2, AOX1, CSAD, IL26, MAPK1, CYP4X1, JUP, GUCY1A2, TENM2, ABCB5, AVL9, MDM2, PTPRN2, UGT3A1, HDAC9, SMUG1, EMSY, NIPBL, MED15, KCNMB4, ADAM18, SNX6, STAB2, ZNF345, PGPEP1L, TTC28, TMEM130, THAP2, HIBADH, LARGE1, CHRDL2, RBMS1, HIVEP3, DNAJC5B, CA13, PAN2, FAM168A, ZNF527, COL22A1, SLC12A7, SLC22A8, SNX13, HSD17B6, DEPDC5, PKHD1L1, THAP12, ZNF529, TAFA5, UTP20, MLC1, KCTD8, ZNF566, ILRUN, CTTN, DAB2, KNTC1, ZEB1, RNFT2, VPS37C, ARHGEF25, OXCT1, CPLANE1, SUDS3, SLC35B4, KLB, RPS3, TYRP1, TSLP, EGFLAM, UVRAG, JMJD1C, CCDC148, PITPNC1, ISM1, MBOAT1, CORO1C, FARS2, DNAJC1, CLPB, TNS3, ZNF138, TPCN2, SCGB2B2, CSMD1, VPS37A, SLC6A12, SLC22A10, LYSMD2, LPP, AHDC1, EPHA2, NID1, ARMC10, PTPA, AHCYL2, SACK1B, MOB1B, MYEOV, SLC27A2, MAD1L1, ZNF33A, CD2AP, GDPD5, PDE4C, MGAT4C, TXNRD1, TCF7L1, RAC2, CDKAL1, ACER3, SLC36A4, CDH6, OXNAD1, IFT172, RHOD, MTMR12, RETREG1, ABCC9, FOXP1, TRAPPC9, ATRNL1, FIG4, RILPL1, XPO4, VDR, CHKA, FBXW7, CCNT1, PDGFD, SPATA6, TOM1L2, DAB2IP, FCHSD2, METTL24, RSRC1, HAO2, MYO5A, HELZ, C2CD3, NREP, MEGF11, ATXN10, PDE2A, PTPRR, STK38L, BACH2, OTOGL, CALN1, NTM, NRCAM, JARID2, ACVR1B, RNF169, TATDN1, MAP6, ALG8, OSBPL8, CSMD3, CALD1, RTN4RL2, ANKRD33B, NPLOC4, AHCY, GPRC5C, IKBIP, NIN, CACNA2D3, NEU3, CACNA1G, SFXN5, GPR180, RAB39A, ELK4, GRK2, KIAA1217, ZNF132, MRPL37, MMP16, DDB2, ATXN1, ZNF729, TSBP1, CUBN, RAB3A, RICTOR, MS4A14, SLC24A3, DNAJC11, PLXNA4, ATG3, CLYBL, ZFHX3, SPDYA, UBN2, RNF185, ITGB8, RABEP1, DLG1, SEPTIN2, ETV6, ELMOD3, CDH12, GRB10, MSTO1, TCERG1L, ATP6V1G3, ACTR5, PCSK6, MADD, TCF20, RPAP2, TENM4, SLC38A9, DGKB, SPG11, SLC12A8, CAND1, SEMA5A, ZFP1, MAGI2, SPPL3, ASPH, OSBPL6, LINGO2, KCTD2, PDZD2, STARD13, BRI3, KLHL10, FMN1, AGMO, C1QBP, TMEM62, CRPPA, CRMP1, FAM120A, FOLR2, PHGR1, P2RY2, TTC39A, ELP4, CIMIP4, USP50, KLRG2, SLC39A11, ANKS1B, SLC6A19, PAK1, TOP3B, FBXO11, ADAMTS12, STRA8, POP4, CDK19, PLCXD3, ENDOU, PRMT1, SYN3, THSD7A, FILIP1, ABCB1, LMBR1, GIT2, NAV3, FBXL20, RASSF4, RERE, FAM114A1, FOXP4, CHST8, CFAP141, SMYD3, SHANK2, CTNND2, GAB2, CSGALNACT2, FOXO3, SSBP3, SEMA3C, MPPE1, AFAP1, C19orf47, AGR2, RSL1D1, SPRED1, USP10, PITPNB, RSF1, HCK, ENPP5, PPFIA1, PHACTR1, MBP, GDPD4, TOP6BL, SMURF1, DHX35, PTPRZ1, HCN1, RAI1, CACNG6, CDH18, RPS6KA1, AHRR, PKIB, MORC2, NANOGNB, ZNF730, MS4A6E, RC3H1, FBXL7, ST6GALNAC3, KIAA1671, DCLK1, LGALS12, ZFAND3, ARHGEF3, METAP1D, EEF1D, LGI2, TSPAN8, VSIG10, ZNF586, TNNI1, AAMDC, LGSN, CHLSN, MYO10, ZDHHC11, GOLIM4, TAOK1, UCHL5, SYT9, SORCS2, JAKMIP1, WHRN, MYO7A, DPYSL2, VSTM5, OR9Q1, ENTPD1, C12orf42, HPSE2, DYNC2H1, PTEN

Column: 41467_2020_18988_MOESM8_ESM.xlsx-Supplementary_Data_5-Unnamed_54
Caption: in-frame gene fusions with predicted correct orientation of genes and phased exons (Supplementary Data **5**)  Supplementary Data 5
Genes (621): TESC, ANKS1B, PRTG, RELT, DDX10, SLC22A15, CHN1, MAD1L1, OSBPL1A, GCN1, NCOA1, DMD, SCAPER, HSD17B6, MICALL1, LRP5, INCENP, CDC40, POLR3B, RIC8B, COL22A1, EFCAB5, CAND1, CACNA1C, FARP2, MMP20, MBTD1, UNC5D, RNFT2, MGAT3, MYO18B, XRN2, CA10, ALG8, ZDHHC2, TADA2B, EDRF1, ETFRF1, KCNC2, TCF7L1, GRIN2B, TREML1, DROSHA, SCN8A, SUSD2, TSPAN8, RASL12, TBC1D22A, NOX4, TMEM116, IL23A, PGAM5, HDAC9, ELOC, ADAM29, ME3, LIN7A, SCG2, ZBTB45, KCNMA1, SLC8B1, SLC1A3, RSF1, STOML3, SCUBE1, TNRC6B, CENPM, ARHGEF25, HHLA1, AFF2, SNX9, FN3K, SIRT7, PPM1H, LDHA, SHC4, PARVB, ATP6V0A1, SLC9A3, AHNAK, RNF121, TOM1L2, MS4A4A, SFSWAP, ECPAS, ANK3, FANK1, ZBTB7A, VPS13B, EPS15, FAM171B, MARK2, LAMC3, NRF1, ZNF543, C8orf34, SEMA6D, TMEM117, SLC25A38, DLG2, PGM2L1, DGUOK, BCL2L13, HDAC1, ACTN4, TMOD2, KCMF1, DNAJA1, ZFP82, ACTB, ATP8A1, TENM4, EGFLAM, ZNF780A, WNK1, TMEM126A, PKNOX2, DGAT2, UGDH, PAAF1, TAFA5, NEBL, BPIFC, PTPRT, LDLRAD4, UTRN, ZNF438, SESN3, SBF2, BORCS5, ZNF274, SENP1, RYR3, CDON, LIMK2, FYB1, ATXN1, TMEM151A, VCF1, KDM2B, CDYL2, IRAK3, SUSD1, PDE4C, ARHGAP42, DENND11, NFIA, RAB3IP, MAPK14, CKAP5, SENP6, MEF2C, KHDRBS2, VAPA, CAB39L, CCN5, MS4A6E, TMEM132D, DNAJB6, TYRO3, SV2A, HECTD4, UVRAG, ZNF705A, OSTM1, ZNF569, ADTRP, TMT1A, MIP, AFAP1L2, RCAN3, FTO, FRS2, PREX2, NCALD, DNAH14, NF1, PDE2A, MYO7A, TRHDE, TRPC4AP, ZSCAN31, PPP6R3, PTPRN2, WASF1, PGPEP1, ATP6V0A4, NEDD9, CRY1, GPR158, BRAF, PRKAG2, C7, COL16A1, NOS1, ZBTB35, TTC28, CHODL, CPQ, NAV3, BBS9, TFEB, MTPAP, DCDC2, GANC, TBC1D14, PRCP, GRIK4, LEMD3, TBXAS1, LMBR1, TYRP1, MLF1, JMJD1C, FOLH1, ASB18, MYRFL, PSME4, EYS, SEMA3A, CUL9, MON2, NDUFC2-KCTD14, BCAS3, STK31, DCLK1, OTOGL, CACNA1F, ECI1, DENND3, TFDP1, NCKAP1, KCNMB4, NAA16, CDH4, SLC6A18, NFIB, PBX3, MUC19, CLNS1A, PGAP3, ACSS3, USP6, FAM117B, FA2H, MICAL3, RPL3L, RAET1E, CYB5R5, RAB6A, ACSBG1, SEMA3E, ZNF461, AMACR, LRRC4C, PPP2R2B, TMC2, ODAD2, NCOR1, CABLES1, TMEM213, APLP2, NUP107, ZFPM1, NUAK1, GRIP1, CUL1, CPM, C17orf58, MAGI1, FAT3, PRKCA, CPNE8, SLC22A6, CGRRF1, KCNQ3, ATAD2, KL, CHCHD3, FBXL7, ZDHHC11, WFIKKN1, ADAMTS19, TMEM39B, SNTB1, FAM168A, POLR1F, PLA2G7, ACO2, XRCC4, PODXL, RALGPS1, WASF2, VPS39, RABGAP1L, MKLN1, MED19, SEC16A, DGKB, OSBP2, SNX8, SYCP2L, SLC35F1, NUMA1, KCNJ16, CREB5, FOXK1, CDH12, RGS22, IFT56, PDK1, RBFOX3, PTPRR, ANO6, UBOX5, CLPB, TASP1, CDC42SE2, WIPF2, MACO1, HYAL4, MAGI2, FHIT, DCC, CNOT2, DNAH8, CPSF6, PTPRQ, BLVRB, MYO1A, TAS2R1, ZNF568, BAIAP2L2, SLC6A19, TAFA2, PPFIA1, IFT46, TRIO, TOP1, RIMS1, RSBN1L, SYT2, FAM53A, AKR1D1, DYNC2H1, NXPH1, PLCB4, SHANK2, SCOC, MAML2, USP30, ERN2, ZNF599, DBX2, SLC30A6, RAPGEF1, NIPSNAP1, DNAH17, EXOC4, SLC5A4, MAP6, PRKRIP1, CPT1A, DISP1, RPS6KC1, NINJ2, CCDC91, MLXIPL, HECW1, FCHSD2, RBFOX2, SDK1, ERC1, TLE4, FBXW8, PTPRB, AHCYL2, PYGL, SPATA6, ATPAF2, PPP1CB, SUN2, BLTP3A, YAF2, USP49, CDH10, B3GAT2, RSPO2, USP22, HBS1L, SYT1, ROBO1, CHTF18, RBPJ, DGCR2, NIM1K, BRI3BP, R3HDM2, GAB2, TET1, PRR12, WDR70, RALA, DUT, CDH18, WWOX, HERC2, BRIP1, ZNF208, POLR2F, GNPDA2, P2RY6, EPB41L2, SNTB2, CHD9, ICA1, TMTC2, AHRR, VPS52, PI4KA, MRTFA, N4BP2, MCF2L, SPECC1, INTS13, COL11A1, GABPB1, GUCY1A2, PAK1, MEI1, BRD9, WIPF3, RILPL1, LRRIQ1, ZNF331, PDCD2L, FAM227B, RNF157, ZFC3H1, HDAC7, L3HYPDH, APBA1, MIOS, SMIM14, PPME1, LBH, CSNK1G3, TMEM178B, FREM2, LGSN, MYT1, CELSR1, THAP2, NTM, GPC6, ZNF766, RNF145, ZEB1, ST3GAL1, BPTF, SFMBT2, ZNRF3, C2CD3, ZNF573, CEP57, FOXK2, ABTB3, PTEN, FAM89A, RB1CC1, ZNF385B, NLGN1, SYNE2, TFB2M, GORASP2, GDPD4, TRDMT1, TMEM165, BANK1, BPGM, DACH2, NRG1, EXOC6B, TXNRD1, SYN3, SAXO6, MTM1, SYNGAP1, CAGE1, CACNG7, GHR, GRIK3, PTPRJ, DNAJC1, MSI2, TBC1D15, RBMS2, POLD3, PDGFD, CMIP, PLEKHA5, CPSF7, COL19A1, ZNF708, COL6A3, LYST, ACVRL1, RPS3, TFAP2A, TUBG2, TSHZ2, PPM1D, WWC1, YAP1, RAB11FIP4, CNTNAP4, STARD13, CTDSP2, VPS54, NARS2, BMAL2, SLCO2B1, KDM2A, FAM135B, ZNF544, RBMS1, SLC4A8, CLPTM1L, CDH13, LARGE1, SLC39A11, DIPK1A, CPLANE1, CLTCL1, ELP2, MARCHF8, ACER3, C11orf24, MBOAT1, RHOF, DRC11, SSC5D, PDZD2, TCF20, OGFRL1, PLXNA4, CHEK2, SIMC1, ZC3H7A, CHST11, ATXN2, ADGRD1, CRPPA, PTP4A1, CTCF, SRP54, TBK1, MICU1, POU6F2, CACNA1I, ANO3, SUGCT, STAU1, MYO10, ABCB9, INTS4, SAMD4B, SLC35D2, TSC22D3, SPTLC3, GABRG3, PPP2R5E, TRPM7, MACROD2, ZNF99, NNT, RNGTT, ESPNL, COL28A1, PAK5, GXYLT1, GNE, CBY1, STX3, CNTNAP2, FBXL17, CHLSN, ZNF529, CYP19A1, DPP6, RNF169, CDH9, OSBPL8, KLHL35, CLYBL, STX8, WDR45B, MYO5C, MYO1H, PCGF6, TRIM9, GOPC, XNDC1N, BAIAP2, CTNND2, ZFHX3, KANSL1, AVL9, MGAM, AQP11, IGSF21, ARRB1, IFT81, EIF2S1, ZNF195, TRIM29, ICA1L, DIXDC1, SLC24A3, ZNF354C, PAMR1

Column: 41467_2020_18988_MOESM8_ESM.xlsx-Supplementary_Data_5-Unnamed_57
Caption: in-frame gene fusions with predicted correct orientation of genes and phased exons (Supplementary Data **5**)  Supplementary Data 5
Genes (635): WNT11, PTPA, DPY19L2, AGMO, GDPD5, OTOGL, TFAP2A, FAT3, PDZRN4, TXNRD1, ZNF780A, MAML2, ZNF33A, DCLK1, ODAD2, REEP5, TERT, UST, DMKN, PTK2, ARHGAP42, IFFO2, ILRUN, STK10, ACACA, MORC2, GIT2, SLC6A12, MPPE1, LDHC, ATRNL1, RBPMS, THSD7A, MSTO1, RAD51B, TSLP, SLC6A18, KIAA1671, SLC7A10, EGFLAM, CHST8, ZNF132, FIG4, NTM, KIF19, FRS2, NXPH1, PHGR1, CSGALNACT2, JAKMIP1, CNOT2, DGKB, SLC27A2, EEF1D, PAN2, ACER3, CDC40, CACYBP, NFAT5, CALD1, PKHD1L1, BACH2, PLXNA4, ATP6V1G3, TSKU, STRA8, RASSF8, GRB10, RBPJ, DAB2IP, MYO7A, ABCC9, GTF2IRD1, MMP20, CARD11, ADAMTS16, THAP12, PRKG1, HELZ, CS, STK38L, SYNPR, TMBIM4, CHN2, ENPP5, KCNE3, AGAP1, VSIG10, PHTF2, JARID2, CDC14B, CARMIL2, IL26, XRRA1, DSCAM, MED15, TMEM130, ITGB8, CALN1, FOXP4, PITPNC1, SLC36A4, RETREG1, CPLANE1, ATP6V0A1, SEMA3C, MYO10, PTPRZ1, SYCP2L, ROS1, C12orf75, CACNA2D3, ENDOU, DNAJC5B, ATG3, FAM120A, CTNND2, TIMELESS, MREG, RPS6KA1, TOM1L2, ZNF566, HCK, TENT5A, SP7, GOLGA8A, C2CD3, STAB2, ELP4, FOXO3, CNTNAP2, NLRP11, DYRK2, GRIP1, GPR180, CDH6, ZFHX3, PRMT1, NPLOC4, TMEM233, TSPAN11, OXCT1, VPS37C, LRP1B, UCHL5, SMCO4, ENTPD1, RICTOR, TENM4, YAP1, SPPL3, RABEP1, TCERG1L, CHLSN, ELMOD3, AGBL4, KCTD8, POU6F2, DPYSL2, PPHLN1, CACNB2, RPS3, PGPEP1L, CAP2, USP32, CPAP, CA13, DNAH5, L3MBTL3, DDX6, EXOC4, MBP, ZNF836, ARAP1, SUN1, MLIP, SPDYA, SPOCD1, RAI1, CAPZB, STARD13, LARGE1, PLEKHB1, DGKZ, OSBPL6, GNB1L, GPT, MLC1, PTPRR, CHRDL2, CPNE8, RASSF4, MDM2, IFT74, MYRFL, RC3H1, CACNA2D1, NEU3, USP35, ANO3, SAMD4A, C19orf47, LHFPL7, SNX13, BASP1, METAP1D, TSBP1, PICK1, USP50, ZNF841, IRX1, ST7, MICAL3, MRTFA, ABCB1, RNFT2, DGKI, PTPRD, ASB13, NAP1L1, SUGCT, FOXP1, LGSN, ANKRD54, ZNF280B, CHKA, PTPRN2, RNF169, DAB2, ELK4, NREP, ST6GALNAC3, VPS37A, ANKRD33B, HPSE2, IKZF4, HCN1, SLC24A3, MYEOV, DDB2, FILIP1, RHOD, MYO5A, RERE, TTC28, REV3L, TOP3B, EXPH5, RAB30, USP10, TAOK1, CPVL, NHEJ1, ZNF345, SACK1B, CNGB1, RCAN2, CAMK4, TAFA2, ISM1, TMEM192, ZNF529, GOLIM4, VPS13B, NIPBL, SLC12A8, RTN4RL2, SLC22A8, BICDL1, TYRP1, WDR70, BRI3, SMARCD1, ADAMTS12, BRD8, DLG2, DNAI7, CEP126, IKBIP, PPARD, SUDS3, PDE2A, PAK1, DNAJC1, CACNA1G, ARIH2, PDE11A, PTPRT, FAM168A, CAMK2A, PIK3C3, VDR, GAB2, SHANK2, GUCY1A2, FARS2, SLCO2B1, KIAA1217, ACLY, CNTN5, AGR2, RSRC1, CLYBL, LMBR1, SCRG1, SMYD3, RILPL1, DRC11, AHCYL2, ZSCAN31, TCF7L1, PITPNB, RSF1, DHX35, PTN, ATXN10, ZNF726, XPO4, SPATS2, GOLPH3, MAD1L1, LYSMD2, RAB3A, KLRG2, PLCXD3, MAP6, SKAP1, AVL9, IGF2BP3, MGAT4C, AHR, HDAC2, ENPP3, ZAN, FOLR2, ZFP1, LRIG3, WWOX, WHRN, SLC6A19, AAMDC, CABIN1, ALPL, LGI2, RBMS1, ZEB1, GHR, TBC1D22B, PDZD2, SDHA, MRM2, SLC38A9, POLD3, MIP, SSBP3, RNGTT, GALNT6, RAB6A, TRIO, TMEM132D, FAM114A1, TOP6BL, MEGF11, FCHSD2, FYB1, CDKAL1, ARHGAP23, R3HDM2, PGLYRP4, KLB, MRPL37, CACNG6, UQCRC2, GDPD4, FBXO11, ZNF730, ADAM18, CSMD1, UTP20, HDAC9, TTC7B, SMUG1, RDH13, NARS2, TCIRG1, ADGRB3, MYT1L, AGPS, SVOPL, P2RY2, CDH10, CYP4X1, CUBN, TAFA5, ANO1, SERTAD1, TNFRSF10B, SPATA6, CPSF4L, KHDRBS2, AOX1, RPH3A, FAM20A, SLC35B4, APPBP2, MBOAT1, CDK5RAP2, PTEN, CLTCL1, ANKS1B, KANK1, MTMR12, GPRC5C, CDH12, TMEM170B, ABCB5, PAAF1, CCND3, ETV6, RPAP3, POFUT3, STOML3, SCN8A, EPHA2, SCGB2B2, CMIP, TNNI1, CAND1, SMURF1, CCDC148, ADCY2, FKBP6, CRYAB, MAGI2, FHOD3, ZFPM1, SFXN5, TRAPPC3L, MOB1B, PKIB, EPGN, TENM2, RRAGD, TMEM117, RPTOR, ACVR1B, FMN1, POP4, CFAP141, MOB3A, CORO1C, LPP, DLG1, MADD, ITPR2, GPATCH3, SYT9, CFH, VPS8, ZNF138, FBXL20, NIN, LMX1B, ZNF461, TMEM62, PCDH15, PPFIA1, TRIP13, ETNK1, ZNF527, CUL4A, C12orf42, DNAH14, PDGFD, GMFG, HSD17B6, TBXAS1, DEPDC5, FBXL7, ZC3H15, NANOGNB, ADA2, SPRED1, COL14A1, COL22A1, SNX2, KCTD2, CTTN, DYNC2H1, TSPAN8, DNAJC11, FBXW7, RSU1, SH3PXD2B, FOCAD, ASPH, NR1H4, KNTC1, CCDC178, TPPP, MS4A6E, FAM117B, TTC39A, SSRP1, MRPL47, VSTM5, SLC45A2, ROBO2, PHF3, OSBPL8, RNF185, AHRR, PUM2, ALG8, PDE4C, TRAPPC9, JMJD1C, HTR3A, PRAME, THAP2, AHDC1, TBC1D7, SDC2, IGHMBP2, CD2AP, TNS3, IFT172, EYS, AHCY, CSMD3, IRX2, CAPN5, PGBD5, SLC22A10, PCSK6, HIBADH, SLC12A7, FMNL3, CRPPA, BPTF, ENOX1, METTL24, CDH18, ZNF43, ACTR5, UGT3A1, LAT2, CSAD, CLPB, ARMC10, GRK2, PHACTR1, IGF2BP2, DPP4, ZFAND3, CFTR, ARHGEF3, NAV3, OXNAD1, SEMA5A, UPP2, ZNF569, CERK, MRPL48, TNRC6B, TCF20, RASGEF1C, HAO2, RAB39A, PIEZO1, TSPAN19, CCNT1, ABCA3, RAC2, TMEM178B, FERMT3, NRCAM, KAT6B, CRMP1, PARP1, ATXN1, CATSPERE, HIVEP3, RSL1D1, UVRAG, NF1, NID1, UBN2, ADGRL2, RNF11, NFRKB, CIMIP4, CCDC60, NKD2, ZDHHC11, BCAS3, TPCN2, RAB17, ARHGEF25, CDK19, SPG11, SORCS2, AFAP1, MMP16, C1QBP, ZNF586, COASY, LGALS12, TENT5C, SYN3, KLHL10, LINGO2, KCNMB4, NFAM1, DHX40, RPAP2, JPH2, ADAM12, MAPK1, OR9Q1, TATDN1, EMSY, FUT9, ZSCAN12, TASP1, SNX6, JUP, BTBD9, MTRF1L, SDK1, ZNF729, MS4A14, ELFN1, KCTD16, SLC39A11

Column: 41467_2020_18988_MOESM8_ESM.xlsx-Supplementary_Data_5-Unnamed_58
Caption: in-frame gene fusions with predicted correct orientation of genes and phased exons (Supplementary Data **5**)  Supplementary Data 5
Genes (623): POLR3B, CLNS1A, GHR, IRAK3, ZNF274, MICALL1, HERC2, PAK1, TMEM151A, IFT56, DCDC2, ZNF461, CDH10, GRIN2B, RNGTT, OSBP2, CPT1A, MUC19, STAU1, POU6F2, ATP8A1, TMEM116, ACER3, NUMA1, CSNK1G3, MYO5C, FBXL17, BLTP3A, OSBPL8, ZFP82, UGDH, RCAN3, TFB2M, AHRR, GRIK4, ZNF780A, YAF2, ATAD2, BANK1, HDAC9, RAB6A, ODAD2, GCN1, CDC40, RNFT2, CACNG7, ZFHX3, KANSL1, TREML1, RIMS1, TAFA2, NNT, APLP2, SLC22A6, MYO7A, TYRP1, FBXL7, DENND3, BRIP1, TUBG2, WWOX, KDM2A, ALG8, RPL3L, LRP5, NUAK1, PLA2G7, L3HYPDH, ZNF573, WIPF2, CUL9, WFIKKN1, FREM2, NTM, COL6A3, UNC5D, TAFA5, DDX10, SPTLC3, ZNF544, NOX4, TMEM132D, NIM1K, ZFC3H1, DGUOK, CPLANE1, NEDD9, SYNGAP1, TMC2, TOP1, OTOGL, CPNE8, MYO10, ECI1, FAT3, NUP107, ATPAF2, BRI3BP, SV2A, ARHGEF25, AHNAK, PRTG, KCMF1, MAP6, TXNRD1, ICA1L, MARK2, EXOC4, ANO6, ZBTB45, PBX3, SRP54, TRIO, KHDRBS2, LDLRAD4, RABGAP1L, RBMS1, TOM1L2, MACO1, TYRO3, CTCF, EDRF1, PPM1D, TFDP1, CACNA1C, VPS54, ZNF705A, RASL12, WASF1, TBC1D15, SYT2, EPB41L2, DCC, SEMA3A, CHLSN, SCUBE1, SAXO6, AFAP1L2, GANC, PDCD2L, KDM2B, TRIM29, COL16A1, DNAJA1, TRIM9, DNAJC1, TTC28, OSBPL1A, MICU1, RB1CC1, RILPL1, FOXK2, MYO18B, WWC1, CPSF7, LRRIQ1, SYNRG, SPATA6, MTM1, MAML2, RAET1E, ROBO1, ELOC, EXOC6B, APBA1, NFIB, MS4A6E, BRD9, INTS4, BAIAP2L2, BRAF, MICAL3, LYST, AFF2, MIP, SENP6, MEI1, PRR12, TSPAN8, DGCR2, PPP6R3, TADA2B, SUSD2, ZNF195, BPTF, RBFOX2, TBXAS1, PLXNA4, SLC25A38, CCDC91, FARP2, MYRFL, ETFRF1, FAM135B, POLD3, NAV3, FAM227B, ASB18, CA10, ZBTB35, GNE, FAM171B, ECPAS, SUSD1, BCAS3, PGM2L1, PTEN, RNF121, XRN2, SCN8A, STOML3, IFT46, CTNND2, LMBR1, CLPTM1L, CPM, SLC6A19, STARD13, TBC1D22A, SLC4A8, TMEM165, ZBTB7A, KCNJ16, PRKRIP1, ABCB9, TFEB, CRPPA, ZNF529, WNK1, SLC8B1, EGFLAM, SEMA3E, SLC22A15, CDC42SE2, CDON, ABTB3, SEC16A, BPIFC, AKR1D1, SLC39A11, LAMC3, PTPRT, CPSF6, NIPSNAP1, SUN2, CPQ, MS4A4A, PTPRQ, CENPM, CGRRF1, ELP2, CMIP, DUT, RAB11FIP4, TASP1, PPM1H, NEBL, MON2, STX3, BORCS5, SIRT7, KCNC2, MIOS, TNRC6B, PAAF1, ACTN4, ADAM29, GAB2, PDZD2, ATXN1, ANK3, DNAH14, SCOC, THAP2, NAA16, FAM89A, CHCHD3, PGAM5, B3GAT2, PCGF6, GUCY1A2, ZNF208, PPME1, YAP1, CELSR1, GORASP2, TBK1, CDH13, ZSCAN31, NCKAP1, ZNF354C, DCLK1, SFMBT2, TENM4, SHC4, PRKCA, DROSHA, NRG1, SSC5D, PKNOX2, TMEM126A, PAMR1, RYR3, USP22, CABLES1, SYCP2L, DENND11, TRHDE, NINJ2, GRIK3, ZNF708, SCAPER, POLR2F, RELT, RBMS2, DGKB, PGAP3, LEMD3, ACSBG1, FAM168A, ATP6V0A1, PTPRJ, JMJD1C, PDE2A, RIC8B, SLC1A3, ZNF99, DLG2, CDYL2, FA2H, SLC35F1, C8orf34, TRPC4AP, GABRG3, VPS39, ZNF766, NF1, MED19, PGPEP1, MRPS17, MLF1, SYT1, FANK1, RSF1, MMP20, DYNC2H1, XRCC4, MCF2L, USP30, RNF145, ZC3H7A, SLC24A3, FYB1, RBFOX3, SPECC1, RNF157, ZNF568, CDH18, CAB39L, BCL2L13, MKLN1, SLC35D2, MRTFA, HYAL4, CLYBL, VPS52, CHODL, CHEK2, NOS1, MLXIPL, OGFRL1, WDR70, CDH12, TRDMT1, C2CD3, RALA, TET1, PTPRB, EPS15, COL19A1, TMEM117, TLE4, STX8, HBS1L, ZFPM1, VCF1, CYP19A1, FN3K, NCALD, CRY1, VAPA, LIN7A, C17orf58, ADGRD1, SFSWAP, N4BP2, KCNMA1, FAM117B, SCG2, CDH4, USP49, HDAC1, ST3GAL1, PLCB4, TMTC2, MYO1H, SESN3, PTPRR, CHN1, KL, FHIT, CBY1, RALGPS1, INTS13, AMACR, CACNA1I, PDE4C, FOLH1, CHD9, WIPF3, SLC9A3, POLR1F, HHLA1, HECTD4, CNTNAP4, MGAT3, BLVRB, ANO3, SLC30A6, EIF2S1, DMD, RSBN1L, STK31, ZDHHC11, NCOA1, SBF2, ZNF438, CDH9, C7, SNTB1, GPR158, SYN3, IGSF21, DIPK1A, ADTRP, TESC, BAIAP2, MGAM, SEMA6D, SNX8, ESPNL, MACROD2, DNAJB6, LBH, COL22A1, MAPK14, TCF7L1, GDPD4, FTO, GNPDA2, GOPC, RHOF, MYT1, ZEB1, NARS2, MTPAP, IFT81, SOCS7, PARVB, SENP1, BMAL2, EYS, MBOAT1, EFCAB5, TMT1A, C11orf24, AQP11, P2RY6, TBC1D14, CCN5, NFIA, ERC1, BPGM, GPC6, RBPJ, FBXW8, SHANK2, MAD1L1, CACNA1F, ZDHHC2, IL23A, LGSN, NLGN1, UTRN, LDHA, KCNMB4, SMIM14, ME3, LRRC4C, TMOD2, ZNF385B, ACSS3, CTDSP2, DIXDC1, PLEKHA5, NCOR1, CAND1, CREB5, ICA1, SNTB2, DBX2, MBTD1, LARGE1, AHCYL2, ADAMTS19, GRIP1, TFAP2A, RPS6KC1, ZNF543, DACH2, CNOT2, DPP6, PAK5, ACO2, PREX2, KLHL35, CNTNAP2, ZNF331, TBCE, SIMC1, SUGCT, RAPGEF1, GXYLT1, PDK1, CHTF18, TCF20, PSME4, ATP6V0A4, CEP57, PPP2R2B, FOXK1, COL28A1, INCENP, PRKAG2, USP6, PDGFD, TMEM178B, SLC6A18, ZNF569, SLC5A4, TSHZ2, DISP1, MAGI1, ZNF599, DGAT2, RGS22, NXPH1, PI4KA, PPFIA1, PPP2R5E, CLTCL1, OSTM1, TMEM213, CHST11, AVL9, BBS9, DRC11, MSI2, NRF1, CKAP5, UVRAG, R3HDM2, SDK1, MAGI2, ERN2, TSC22D3, CYB5R5, CUL1, HECW1, TMEM39B, PPP1CB, HSD17B6, SYNE2, CLPB, HDAC7, RSPO2, UBOX5, VPS13B, KCNQ3, LIMK2, WDR45B, CAGE1, TRPM7, SNX9, SLCO2B1, MYO1A, PODXL, ATXN2, RPS3, PTP4A1, COL11A1, RNF169, WASF2, FRS2, DNAH8, RAB3IP, PRCP, ZNRF3, NDUFC2-KCTD14, ARRB1, TAS2R1, DNAH17, SAMD4B, PYGL, ANKS1B, MEF2C, GABPB1, PTPRN2, FAM53A, FCHSD2, ARHGAP42, ACVRL1, ACTB

Column: 41467_2020_18988_MOESM8_ESM.xlsx-Supplementary_Data_5-Unnamed_65
Caption: in-frame gene fusions with predicted correct orientation of genes and phased exons (Supplementary Data **5**)  Supplementary Data 5
Genes (248): PTPRD, MGAT4C, OSBPL6, FAM168A, ANO3, MADD, STOML3, TENT5C, GDPD5, ITGB8, UVRAG, ZNF566, L3MBTL3, TNFRSF10B, EGFLAM, DGKZ, FAM117B, SDC2, BACH2, PPARD, SPOCD1, TMBIM4, DLG2, RPS3, CTNND2, CSAD, BASP1, SLC12A8, TENM4, NARS2, ARAP1, TSPAN8, CCDC148, DPYSL2, GRB10, FUT9, NXPH1, TCF20, AFAP1, FBXL7, FRS2, MAP6, RERE, ENTPD1, GRIP1, ATXN1, ALPL, NT5C3A, SCN8A, FAM114A1, DGKB, KAT6B, DYRK2, CARD11, FBXW7, NEU3, LINGO2, SP7, ANO1, SLC36A4, MBOAT1, KCTD2, SMCO4, EXPH5, GPT, NREP, NFAT5, MRTFA, SLC22A10, PDE2A, SLC27A2, RAI1, TSFM, AHDC1, SNX2, WHRN, FOXP4, PRMT1, TOM1L2, DNAI7, PHTF2, PCDH15, PGPEP1L, UGT3A1, PAK1, GOLGA8A, CDK19, CCND3, PDZD2, ELFN1, CATSPERE, KANK1, TOP3B, KIAA1671, SEMA5A, MTRF1L, CERK, LHFPL7, DHX40, ADA2, ZFP1, PUM2, MOB3A, MICAL3, ZNF280B, USP10, TTC7B, TFAP2A, CPSF4L, PITPNB, SCGB2B2, SCRG1, TOP6BL, ZNF780A, TXNRD1, HAO2, VDR, PTN, FILIP1, AHRR, STARD13, MEGF11, RASSF8, TYRP1, RPS6KA1, SYCP2L, CACYBP, NPLOC4, FOXP1, SPPL3, OR9Q1, ZDHHC11, CNOT2, RPTOR, PHGR1, TSKU, C1QBP, ZC3H15, HDAC9, ZNF730, RBPJ, AGR2, FARS2, LYSMD2, MS4A14, CAP2, NR1H4, MREG, TSLP, CPLANE1, IKBIP, LAT2, TAFA2, SMUG1, HIVEP3, ATG3, P2RY2, CHCT1, POLD3, HDAC2, XRRA1, SHANK2, FCHSD2, MYRFL, HTR3A, ZNF841, MRPL48, ZNF43, COASY, IKZF4, ARHGAP23, UPP2, SERTAD1, PKIB, TCF7L1, EEF1D, FYB1, ACVR1B, CAND1, VPS37C, TNNI1, JMJD1C, JARID2, CLPB, MPPE1, RAB3A, LARGE1, R3HDM2, ZNF461, TIMELESS, HSD17B6, RAB17, TNS3, PHF3, RDH13, ANKS1B, SETD4, MED15, CRYAB, ENOX1, POP4, NRCAM, FOLR2, TPPP, RRAGD, GHR, DAB2IP, RAB30, ATF7, USP35, SNX6, CUL4A, CDH18, GAB2, ZAN, TMEM117, CALD1, ACACA, RNF185, PAN2, THAP2, DMKN, NF1, DDX6, TRAPPC3L, KIAA1217, ALG8, CHST8, GMFG, MOB1B, ZNF569, AOX1, UCHL5, NIPBL, MYEOV, PAAF1, RAB6A, DAB2, FMNL3, TMEM130, CDH12, CORO1C, ZSCAN31, ACER3, DGKI, SPRED1, RPH3A, KCNE3

Column: 41467_2020_18988_MOESM8_ESM.xlsx-Supplementary_Data_5-Unnamed_66
Caption: in-frame gene fusions with predicted correct orientation of genes and phased exons (Supplementary Data **5**)  Supplementary Data 5
Genes (250): SESN3, RAB3IP, STX3, PPP2R5E, ZBTB7A, RBPJ, STARD13, ECPAS, INCENP, SYNE2, TXNRD1, NNT, JMJD1C, ZNF573, PAAF1, SUN2, FAM168A, CHLSN, CDON, APBA1, STOML3, EYS, NRF1, HECTD4, SLC4A8, MS4A4A, THAP2, GORASP2, PRCP, ZNF569, RSPO2, CENPM, BPGM, RBFOX3, TRDMT1, SYBU, NIPSNAP1, POLD3, FBXL7, MYO1A, TMEM126A, DMD, CNOT2, HDAC9, DISP1, NCOA1, SCOC, RAB11FIP4, FYB1, BPIFC, RSBN1L, HBS1L, NUAK1, ADAM29, PKNOX2, ACTB, USP22, SHANK2, MICAL3, PRKAG2, SCG2, CDH9, ATXN1, NOX4, MRPS17, PDCD2L, CBY1, FANK1, CHODL, MAP6, ST3GAL1, RBMS2, RB1CC1, RPL3L, TMEM116, DGAT2, ZNF420, PDK1, RNF121, WASF1, CYP19A1, CPNE8, APLP2, NF1, TBC1D15, TNRC6B, SPECC1, CTDSP2, PPP2R2B, USP49, CUL1, ZNF780A, FARP2, FCHSD2, SYT1, SYNGAP1, ABCB9, ZNF544, CAB39L, ECI1, GRIP1, MTM1, SOSTDC1, BCL2L13, CYB5R5, HSD17B6, ASB18, NCOR1, TFAP2A, HECW1, KCTD14, AHRR, GHR, STAU1, USP30, RNF145, NXPH1, LDLRAD4, KCMF1, ZNRF3, MEI1, SAMD4B, ACSBG1, LARGE1, GAB2, SEMA6D, NEDD9, NIM1K, C1QTNF5, EDEM2, CDH18, FRS2, KDM2B, LRRC4C, TRIM29, ZNF540, FOLH1, CSNK1G3, VCF1, UVRAG, MKLN1, RBMS1, BPTF, PMEL, TFEB, SLC30A6, SGSM3, UGDH, CCDC91, WIPF2, ZSCAN5A, MARK2, PAK1, MACROD2, C11orf24, KANSL1, TENM4, PDE2A, ZNF438, SEMA3E, ANKS1B, CABLES1, PDZD2, R3HDM2, ZBTB35, WASF2, ZNF208, RIC8B, NINJ2, TAS2R1, ALG8, SLCO2B1, CPLANE1, ARAP1, ZSCAN31, SNX8, ZC3H7A, CHEK2, NUMA1, ANO3, NARS2, SEMA3A, TCF20, SIMC1, TAFA2, PAMR1, PLA2G7, EPB41L2, PI4KA, AHCYL2, MICU1, ZNF461, CHD9, ZNF705A, ACER3, TYRP1, OSTM1, MBOAT1, MLF1, GNE, ATPAF2, ZNF708, TLE4, TSPAN8, ETFRF1, CDH12, MAGI2, SYT2, RALGPS1, RPS6KC1, RBFOX2, MBTD1, TYRO3, RHOF, ATAD2, CTNND2, CLPB, TFDP1, SYCP2L, N4BP2, ACSS3, SCAPER, MRTFA, ZBTB45, L3HYPDH, PBX3, PTPRQ, HDAC7, ZNF154, HDAC1, MAPK14, CDC42SE2, OSBPL1A, MICALL1, RELT, MSH6, CPT1A, TADA2B, SAXO6, ATXN2, MSI2, SLC8B1, DLG2, KCNJ16, TMEM117, MYO7A, BAIAP2, P2RY6, NCALD, FA2H
